Paper: PMC12211739
Source: Rummagene, which extracts columns of genes from supplementary tables. Genes are given as human symbols even where the study used another organism, and not in the table's order.

Column: 12864_2025_Article_11753.nxml-Table_1-Gene
Genes (8): SLC16A7 EXOC4 CA10 CSMD1 GPC5 CTNNA2 HNF4G PTPRD
